Paper: PMC5319751
Source: Rummagene, which extracts columns of genes from supplementary tables. Genes are given as human symbols even where the study used another organism, and not in the table's order.

Column: pone.0172214.s001.doc-0-Gene_name
Caption: for further validation. The gene oncology terms of these 8 proteins were shown in **S1 Table**  Gene oncology terms of the FSCN1, CRMP1, NDRG1, DPYSL5, MAP4, FABP3, PRDX6 and PSAP.(DOC)  Click here for additional data file
Genes (8): FABP3, NDRG1, MAP4, DPYSL5, PRDX6, FSCN1, CRMP1, PSAP
